Paper: PMC10320202 (part 2 of 3)
Gene lists read by software from the paper's tables and supplementary files (Rummagene). Names were converted to human gene symbols, whatever the organism studied; row order is not kept.

Column: mmc4.xlsx-Table_S4-Unnamed_2
Caption: Table S4. Data used to identify overlapped genes inputted in the LASSO regression model, related to Figure 2
Genes (2321): A2M, AADACL2, ABCA3, ABCA6, ABCA8, ABCB1, ABCB4, ABCC2, ABCC8, ABCD2, ABCG5, ABCG8, ABI3, ABI3BP, ABTB3, ACAP1, ACHE, ACKR1, ACKR5, ACOD1, ACOT12, ACOXL, ACP5, ACP7, ACSL5, ACSM2A, ACSM5, ACTL6B, ACTL8, ACVRL1, ADA2, ADAD2, ADAM11, ADAM18, ADAM2, ADAM8, ADAMDEC1, ADAMTS16, ADAMTS19, ADAMTS8, ADAP2, ADCY2, ADCY4, ADCY8, ADCYAP1, ADD2, ADGB, ADGRE1, ADGRE2, ADGRE5, ADGRF5, ADGRG2, ADGRG5, ADH1B, ADH1C, ADH7, ADIPOQ, ADM, ADORA1, ADORA2A, ADRA1B, ADRA2A, ADRA2B, ADRA2C, AFF3, AFP, AGAP2, AGBL1, AGER, AGR3, AGTR1, AGTR2, AHSG, AHSP, AICDA, AIF1, AIM2, AIRE, AKAP14, AKAP5, AKNA, AKR1B10, AKR1B15, AKR1C1, AKR1C2, AKR1C3, ALDH3A1, ALDH3B1, ALDH8A1, ALLC, ALOX12, ALOX12B, ALOX15, ALOX5, ALOX5AP, ALPK2, ALPP, ALX1, ALX3, AMELY, AMER3, AMPD1, AMTN, ANGPTL1, ANGPTL5, ANGPTL6, ANGPTL7, ANK2, ANKRD1, ANKRD18B, ANKRD33B, ANKRD44, ANKRD55, ANKRD62, ANKRD63, ANKRD66, ANXA10, ANXA6, AOC3, AOX1, APBB1IP, APLNR, APOA2, APOB, APOBEC3H, APOBEC4, APOBR, APOC1, APOC2, APOE, APOH, APOL3, AQP4, AQP9, ARGFX, ARHGAP15, ARHGAP18, ARHGAP25, ARHGAP30, ARHGAP31, ARHGAP36, ARHGAP45, ARHGAP9, ARHGDIB, ARHGDIG, ARHGEF15, ARHGEF6, ARL14, ARL4D, ARMC3, ARMH1, ARRB1, ARRDC5, ART1, ART4, ARTN, ASB10, ASB18, ASCL1, ASGR2, ASPA, ASZ1, ATOH7, ATOH8, ATP10A, ATP13A5, ATP1A2, ATP1A4, ATP2A3, ATP2B3, ATP4A, ATP6V0D2, ATP8A1, ATP8B4, ATRNL1, AXDND1, B2M, B3GALT1, B3GAT1, B4GALNT4, BAAT, BANK1, BARHL2, BARX1, BATF, BATF2, BCHE, BCL2A1, BCL2L14, BEX1, BEX2, BFSP2, BHLHA15, BHLHE22, BHLHE40, BIN2, BIRC3, BIRC7, BLK, BMP3, BPIFA1, BPIFB1, BPIFC, BRINP1, BRINP3, BRS3, BSND, BTBD16, BTBD17, BTK, BTLA, BTN1A1, BTN3A1, BTN3A2, BTN3A3, BTNL9, BUB1B-PAK6, C10orf120, C10orf62, C10orf71, C10orf90, C11orf21, C11orf86, C11orf87, C11orf96, C11orf97, C16orf54, C19orf38, C1QA, C1QB, C1QC, C1QL4, C1QTNF1, C1QTNF12, C1QTNF7, C1orf141, C1orf162, C1orf87, C1orf94, C2, C20orf141, C22orf15, C2orf72, C3, C3AR1, C4A, C4B, C4BPA, C4BPB, C4orf17, C4orf54, C5AR1, C5AR2, C6, C6orf118, C6orf15, C7, C8A, C8B, C8orf34, CA4, CA7, CABCOCO1, CACNA1B, CACNA2D2, CACNG2, CACNG3, CACNG6, CADM3, CALB1, CALB2, CALCB, CALHM3, CALHM6, CAMK2B, CAMKV, CAMP, CAPN8, CAPNS2, CAPSL, CAPZA3, CARD18, CARD9, CARMIL2, CARTPT, CASKIN1, CASP12, CASP5, CASQ1, CASS4, CATIP, CATSPER1, CATSPERD, CBLN2, CBLN4, CBR1, CCDC13, CCDC141, CCDC166, CCDC17, CCDC170, CCDC177, CCDC185, CCDC190, CCDC33, CCDC69, CCDC78, CCER1, CCK, CCKBR, CCL1, CCL13, CCL14, CCL15, CCL16, CCL17, CCL18, CCL19, CCL2, CCL21, CCL22, CCL23, CCL25, CCL3, CCL3L1, CCL4, CCL4L2, CCL5, CCL7, CCL8, CCN5, CCNA1, CCR1, CCR2, CCR4, CCR5, CCR6, CCR7, CCR8, CCRL2, CD14, CD160, CD163, CD177, CD180, CD19, CD1A, CD1B, CD1C, CD1D, CD1E, CD2, CD209, CD22, CD226, CD244, CD247, CD27, CD28, CD300A, CD300C, CD300E, CD300LB, CD300LF, CD300LG, CD33, CD37, CD38, CD3D, CD3E, CD3G, CD4, CD40LG, CD48, CD5, CD52, CD53, CD5L, CD6, CD69, CD7, CD70, CD72, CD74, CD79A, CD79B, CD80, CD84, CD86, CD8A, CD8B, CD8B2, CD93, CD96, CDH12, CDH18, CDH22, CDH23, CDH26, CDH5, CDH9, CDHR1, CDHR4, CDK5R2, CDX2, CEACAM20, CEACAM21, CEACAM4, CEACAM5, CEACAM7, CEL, CELF2, CELF3, CENPVL3, CEP295NL, CERKL, CES1, CETP, CFAP107, CFAP141, CFAP161, CFAP221, CFAP276, CFAP299, CFAP43, CFAP46, CFAP52, CFAP54, CFAP65, CFAP73, CFAP77, CFAP90, CFAP91, CFAP95, CFB, CFD, CFP, CGB2, CGB8, CH25H, CHAT, CHD5, CHGA, CHGB, CHI3L1, CHI3L2, CHIA, CHIT1, CHRDL1, CHRDL2, CHRNA1, CHRNA4, CHRNA6, CHRNB2, CIBAR2, CIITA, CILP, CIMAP3, CIMIP1, CIMIP2B, CKMT1A, CKMT1B, CLCA1, CLCA2, CLCA4, CLCN2, CLDN17, CLDN18, CLDN2, CLDN20, CLDN6, CLDN8, CLEC10A, CLEC12A, CLEC14A, CLEC17A, CLEC1A, CLEC2A, CLEC2D, CLEC3B, CLEC4A, CLEC4C, CLEC4D, CLEC4E, CLEC4G, CLEC5A, CLEC6A, CLEC9A, CLIC2, CLIC5, CLNK, CLTCL1, CMA1, CMKLR1, CNBD1, CNGA4, CNGB1, CNMD, CNNM1, CNPY1, CNR2, CNTFR, CNTN1, CNTN2, CNTN6, CNTNAP5, COCH, COL20A1, COL4A3, COL4A4, COL4A6, COL6A5, COL6A6, COL7A1, COLEC10, COLEC11, COLEC12, COLGALT2, COMP, CORO1A, COX8C, COXFA4L2, CPA2, CPA3, CPA5, CPB2, CPLX2, CPM, CPN1, CPNE5, CPS1, CR1, CR1L, CR2, CRB2, CRCT1, CREB3L1, CREB3L3, CREG2, CRHR1, CRHR2, CRIP1, CRLF2, CRNN, CROCC2, CRTAM, CRYAB, CRYBA2, CRYBB1, CSF1, CSF1R, CSF2RA, CSF2RB, CSF3R, CSMD3, CSN1S1, CSN3, CST11, CST7, CST8, CST9, CSTL1, CT45A3, CT55, CTAG2, CTCFL, CTLA4, CTNNA2, CTSE, CTSG, CTSS, CTSV, CTSW, CX3CR1, CXCL10, CXCL11, CXCL12, CXCL2, CXCL3, CXCL5, CXCL9, CXCR3, CXCR4, CXCR5, CXCR6, CXorf65, CYBB, CYP1B1, CYP21A2, CYP27A1, CYP2A13, CYP2A7, CYP2B6, CYP2W1, CYP4B1, CYP4F11, CYP4F2, CYP4F3, CYSLTR1, CYTH4, CYTIP, CYTL1, DACH2, DAO, DAPL1, DAW1, DBH, DBX1, DCAF12L1, DCAF12L2, DCAF8L2, DCDC2, DCDC2B, DCSTAMP, DDC, DDO, DEFA5, DENND2C, DENND3, DEPP1, DERL3, DES, DGCR6, DHH, DHRS2, DIPK1C, DIPK2B, DKK4, DLC1, DLG2, DLK1, DLL3, DLX1, DLX2, DLX5, DMBX1, DMRT1, DMRT2, DMRT3, DNAAF1, DNAAF6, DNAH12, DNAH6, DNAH7, DNAH8, DNAH9, DNAI1, DNAI2, DNAI3, DNAJC5B, DNAJC5G, DNASE2B, DNMT3L, DOCK10, DOCK11, DOCK2, DOCK8, DOK2, DOK3, DPEP1, DPEP2, DPEP3, DPF3, DPP4, DPPA2, DPPA3, DPPA5, DPT, DPYSL5, DQX1, DRAM1, DRC11L, DRC5, DRC7, DRD2, DSC1, DSC3, DSG1, DSG3, DTHD1, DUSP1, DUSP4, DYDC2, DYNAP, DYNLRB2, DYNLT4, DYNLT5, EBI3, ECRG4, ECSCR, ECT2L, EDDM13, EDN3, EDNRB, EFHB, EGFR, EIF4EBP1, ELANE, ELN, ELOA2, EMB, EMCN, EMILIN3, EMX2, EN1, ENG, ENKUR, ENPP2, ENPP7, EOMES, EPHA5, EPHA7, EPHA8, EPPIN, EPSTI1, ERAP2, ERICH3, ESR1, ESRRB, ETS1, ETV7, EVI2A, EVI2B, EVPLL, EVX1, EXOC3L4, EYA1, EZHIP, F11, F13A1, F5, FABP3, FABP9, FADS6, FAM107A, FAM110D, FAM131C, FAM163A, FAM177B, FAM181B, FAM216B, FAM237A, FAM25A, FAM25C, FAM78A, FAM81B, FAM9C, FAS, FASLG, FAXC, FBLL1, FBLN5, FBP1, FBXW12, FCAMR, FCAR, FCER1A, FCER1G, FCER2, FCGBP, FCGR1A, FCGR2A, FCGR2B, FCGR3A, FCGR3B, FCHO1, FCMR, FCN1, FCN2, FCN3, FCRL1, FCRL2, FCRL3, FCRL4, FCRL5, FCRL6, FCRLA, FER1L6, FERMT3, FEV, FEZF1, FFAR3, FFAR4, FGA, FGB, FGD2, FGD3, FGD5, FGF18, FGF19, FGF4, FGF7, FGFBP1, FGFBP2, FGFR2, FGFR3, FGG, FGL2, FGR, FHL5, FKBP11, FLI1, FLRT1, FLT3, FLVCR2, FMNL1, FNDC9, FOLR1, FOLR2, FOSB, FOXB2, FOXD1, FOXD3, FOXE3, FOXG1, FOXH1, FOXI3, FOXL2, FOXL2NB, FOXN4, FOXP3, FPR1, FPR2, FPR3, FREM2, FRG2B, FRMPD2, FRMPD4, FRRS1L, FST, FUT7, FYB1, GAB3, GABBR2, GABRA1, GABRA2, GABRA4, GABRA5, GABRB1, GABRG1, GABRQ, GAD2, GADD45B, GAL3ST3, GALNT13, GALP, GALR1, GAPDHS, GAPT, GAS2L2, GASK1B, GAST, GATA6, GBP1, GBP4, GBP5, GBP6, GCG, GCGR, GCM2, GDA, GDF1, GDF10, GDF3, GDF6, GDPD2, GFI1, GFRA2, GGTA1, GGTLC1, GGTLC2, GH1, GHRH, GHRL, GHSR, GIMAP1, GIMAP2, GIMAP4, GIMAP5, GIMAP6, GIMAP7, GIMAP8, GJA4, GJA5, GJB2, GJB6, GKN2, GLIPR2, GLRX, GLYATL2, GLYATL3, GMFG, GMNC, GNA14, GNAT3, GNG11, GNG2, GNG7, GNG8, GNGT2, GNLY, GNRH2, GOLGA6L2, GOLGA6L22, GOLGA6L6, GOLGA6L7, GOLGA8G, GP1BA, GP5, GPA33, GPBAR1, GPC6, GPD1, GPHB5, GPIHBP1, GPR12, GPR132, GPR141, GPR149, GPR15, GPR171, GPR174, GPR18, GPR183, GPR25, GPR26, GPR31, GPR34, GPR50, GPR55, GPR65, GPR82, GPR84, GPRIN3, GPSM3, GPX2, GPX6, GRAP, GRAP2, GRAPL, GRHL3, GRIA2, GRID2, GRIK3, GRIK5, GRIN3A, GSC2, GSTA1, GSTM1, GSTM3, GSX2, GTSF1L, GYPC, GYPE, GZMA, GZMB, GZMH, GZMK, GZMM, H2BC9, H2BW1, H3Y1, HAMP, HAND1, HAND2, HAP1, HAPLN2, HAS3, HAVCR2, HBA2, HBD, HBE1, HCN1, HCST, HDC, HDGFL1, HEATR9, HEMGN, HEPACAM2, HGD, HHIP, HHLA2, HIF3A, HK3, HLA-B, HLA-DMA, HLA-DMB, HLA-DOA, HLA-DOB, HLA-DPA1, HLA-DPB1, HLA-DQA1, HLA-DQB1, HLA-DQB2, HLA-DRA, HLA-DRB1, HLA-DRB5, HLA-F, HLA-G, HMCN2, HMHB1, HMX1, HNF1B, HNF4A, HNMT, HOGA1, HOPX, HORMAD2, HOXA11, HOXA13, HOXB8, HOXD11, HOXD12, HOXD13, HPGDS, HR, HRG, HRH2, HRNR, HS3ST2, HS6ST3, HSD11B1, HSD17B13, HSD3B2, HSF5, HSH2D, HSPB3, HTR1E, HTRA4, HVCN1, HYDIN, IAPP, ICAM1, ICAM2, ICAM3, ICOS, ICOSLG, IDO1, IDO2, IFFO1, IFI30, IFI44L, IFIT3, IFNG, IFNL4, IGFBP1, IGFBP2, IGFL3, IGFL4, IGLL1, IGLL5, IGSF6, IHH, IKZF1, IKZF3, IL10, IL10RA, IL12B, IL12RB1, IL13, IL15, IL16, IL17A, IL17REL, IL18BP, IL18R1, IL18RAP, IL19, IL1RAPL1, IL1RAPL2, IL2, IL20, IL21, IL21R, IL22RA2, IL23R, IL26, IL27, IL2RA, IL2RB, IL2RG, IL31, IL32, IL33R, IL36A, IL36B, IL36G, IL36RN, IL38, IL3RA, IL4I1, IL5RA, IL7R, IL9R, INA, INHBC, INMT, INPP5D, INSL3, IPCEF1, IQGAP2, IQSEC3, IRF1, IRF4, IRF8, IRS4, ISG20, ISM2, ISX, ITGA4, ITGA8, ITGAD, ITGAL, ITGAM, ITGAX, ITGB2, ITGB7, ITGBL1, ITIH1, ITIH3, ITIH5, ITK, ITM2A, IZUMO1R, JAK2, JAK3, JAKMIP1, JAKMIP2, JAKMIP3, JAML, JCHAIN, JPH3, JSRP1, KANK3, KBTBD8, KCNA1, KCNA2, KCNA3, KCNA4, KCNA5, KCNAB2, KCNC1, KCNE1, KCNG1, KCNG2, KCNH1, KCNH8, KCNJ10, KCNJ16, KCNJ3, KCNJ4, KCNJ5, KCNJ9, KCNK10, KCNK13, KCNK2, KCNMB1, KCNN3, KCNQ2, KCNQ3, KCNV1, KCTD12, KEL, KHDRBS2, KIAA2012, KIF19, KIF1A, KIF21B, KIR2DL1, KIR2DL3, KIR2DL4, KIR2DS4, KIR3DL1, KIR3DL2, KLC3, KLF14, KLF2, KLF5, KLHL6, KLK12, KLK13, KLK14, KLK15, KLK2, KLK3, KLK5, KLK7, KLK9, KLRB1, KLRC1, KLRC2, KLRC3, KLRC4, KLRD1, KLRG1, KLRK1, KMO, KRT1, KRT13, KRT14, KRT15, KRT16, KRT17, KRT2, KRT20, KRT23, KRT24, KRT25, KRT3, KRT31, KRT33A, KRT33B, KRT34, KRT35, KRT37, KRT4, KRT40, KRT6A, KRT6B, KRT6C, KRT73, KRT74, KRT75, KRT76, KRT77, KRT85, KRT9, KRTAP1-1, KRTAP10-2, KRTAP17-1, KRTAP19-1, KRTAP19-5, KRTAP29-1, KRTAP3-1, KRTAP3-2, KRTAP4-1, KRTAP5-6, KRTAP5-7, LAG3, LAIR1, LAIR2, LAPTM5, LAT2, LAX1, LBP, LCE1F, LCE3C, LCK, LCN10, LCN15, LCN6, LCN8, LCNL1, LCP1, LCP2, LDB2, LDLRAD1, LECT2, LELP1, LENEP, LGALS12, LGALS2, LGALS9, LGI2, LHFPL4, LHX5, LHX8, LILRA1, LILRA2, LILRA4, LILRA5, LILRA6, LILRB1, LILRB2, LILRB3, LILRB4, LILRB5, LINGO3, LINGO4, LIPC, LMO1, LMO3, LOC100533997, LPL, LPXN, LRATD1, LRFN2, LRIT2, LRP1B, LRRC18, LRRC2, LRRC25, LRRC26, LRRC36, LRRC38, LRRC55, LRRC71, LRRC74A, LRRC74B, LRRK2, LRRN3, LRRN4, LRRTM1, LRRTM3, LSP1, LST1, LTA, LTB, LTF, LY6G6D, LY6G6F, LY6G6F-LY6G6D, LY75-CD302, LY86, LY9, LY96, LYL1, LYPD2, LYVE1, LYZ, MAB21L1, MAGEA10, MAGEA11, MAGEA2, MAGEA2B, MAGEA6, MAGEA8, MAGEA9, MAGEA9B, MAGEB1, MAGEB17, MAGEB6, MAGEC1, MAJIN, MAP1LC3C, MAP3K19, MAP4K1, MAPK4, MARCHF1, MARCHF11, MARCO, MAS1L, MATK, MBL2, MC3R, MCEMP1, MCHR2, MCOLN2, MDGA2, MEDAG, MEF2B, MEF2C, MEFV, MEI1, MEI4, MEIKIN, MEOX2, MEP1A, MFAP4, MFNG, MGAM2, MIA, MILR1, MKRN3, MMP19, MMP25, MMP9, MMRN1, MNDA, MOBP, MOGAT2, MORC1, MORN5, MOXD1, MPEG1, MPP4, MPPED1, MRC1, MROH2A, MROH2B, MROH9, MS4A1, MS4A13, MS4A14, MS4A15, MS4A2, MS4A3, MS4A4A, MS4A6A, MS4A7, MS4A8, MSGN1, MSI1, MSLN, MSR1, MT4, MUC5AC, MUC5B, MUCL3, MYBPC1, MYBPC2, MYBPH, MYCL, MYCT1, MYL4, MYMK, MYO1F, MYO1G, MYOCD, MYOD1, MYOM3, MYZAP, MZB1, NAA11, NAIP, NALF2, NAPSA, NAT16, NCAM1, NCAN, NCF1, NCF2, NCF4, NCKAP1L, NCR1, NCR2, NCR3, NDNF, NDP, NDRG4, NDST4, NECAB2, NEFH, NEFL, NEFM, NEK10, NELL1, NEUROD2, NEUROG1, NEUROG2, NEXN, NFAM1, NFATC2, NGB, NGF, NHLH2, NHLRC4, NIBAN3, NKAIN1, NKAIN2, NKG7, NKX1-2, NKX2-1, NKX2-2, NKX2-4, NKX2-5, NKX2-6, NKX6-3, NLRC3, NLRC4, NLRP10, NLRP12, NLRP3, NME5, NMRK2, NMU, NNMT, NOBOX, NOS2, NOSTRIN, NPBWR1, NPHS1, NPR1, NPSR1, NPTX2, NPY, NPY4R, NPY4R2, NR0B1, NR1H3, NR4A3, NR5A1, NR5A2, NRG1, NRG2, NRN1, NRSN1, NSG1, NTRK2, NTRK3, NTS, NUDT10, NUGGC, NUPR2, NUTM1, NWD2, NXPE4, NXPH1, NXPH4, NYAP1, NYAP2, OBP2B, OCSTAMP, OGDHL, OGN, OIT3, OLFML1, OLIG3, OLR1, OMD, OMG, ONECUT3, OPRK1, OR10A3, OR10AC1, OR10S1, OR11H6, OR4C6, OR51B4, OR51B5, OR51Q1, OR52L1, OR52N4, OR56A5, OR5M11, OR6C2, OR6C70, OR7A5, OR8D1, OR9A4, ORM1, ORM2, OSCAR, OSGIN1, OSM, OTC, OTOA, OTOG, OTOP2, OTOP3, OTULINL, OTX2, P2RX1, P2RX5, P2RX7, P2RY1, P2RY10, P2RY12, P2RY13, P2RY14, P2RY8, PABPC1L2A, PABPC1L2B, PADI1, PADI2, PADI3, PAEP, PAG1, PAGE2B, PAGE4, PAGE5, PAK3, PAK5, PANX3, PARP15, PARVG, PATL2, PAX1, PAX3, PAX5, PAX7, PCDHA7, PCDHAC1, PCED1B, PCK1, PCSK2, PDCD1, PDCD1LG2, PDCL2, PDE1B, PDE4B, PDE6G, PDK4, PDX1, PDZRN4, PEAK3, PEBP4, PECAM1, PENK, PF4V1, PGC, PGLYRP3, PGM5, PHOX2B, PI16, PIANP, PIGR, PIK3AP1, PIK3C2G, PIK3CG, PIK3R5, PIK3R6, PILRA, PIM2, PIR, PIRT, PITX1, PIWIL2, PKD2L1, PKDCC, PKLR, PLA1A, PLA2G12B, PLA2G1B, PLA2G2A, PLA2G2C, PLA2G2D, PLA2G5, PLA2G7, PLAAT1, PLAAT4, PLCB2, PLCL2, PLCXD2, PLD4, PLEK, PLEKHO2, PLPPR1, PLSCR5, PLXNA4, PLXNC1, PM20D1, PMP2, PNCK, PNLDC1, PNLIPRP2, PNMA2, PNMT, PNOC, PNPLA5, PODN, POM121L2, PON3, POTEE, POTEF, POTEH, POU2AF1, POU2AF2, POU2F2, POU3F1, POU3F2, POU3F3, POU3F4, PPM1K, PPP1R16B, PPP1R27, PPP1R42, PPP4R3C, PRAC2, PRAM1, PRAME, PRDM12, PRDM13, PRELP, PREX1, PRF1, PRG4, PRKAG3, PRKCB, PRLHR, PRND, PROKR1, PRR29, PRR5-ARHGAP8, PRR9, PRSS38, PRSS41, PRSS48, PRSS57, PSAPL1, PSG1, PSG11, PSG2, PSG5, PSG6, PSG7, PSG8, PSG9, PSMB10, PSMB9, PSTPIP1, PTAFR, PTCRA, PTGDR, PTGDS, PTGER2, PTGES3L-AARSD1, PTGIS, PTHLH, PTPN22, PTPN7, PTPRC, PYHIN1, PZP, QRFPR, R3HDML, RAB33A, RAB37, RAB3B, RAB42, RAB6B, RAB6D, RAC2, RALYL, RAMP3, RAPGEFL1, RARRES1, RASAL3, RASGRP2, RASGRP3, RASGRP4, RASSF2, RASSF4, RBFOX1, RBM46, RBP1, RBP2, RBP5, RCOR2, RCSD1, REELD1, REG1A, REM1, RETN, RFPL1, RFTN1, RFX4, RGMA, RGS1, RGS13, RGS18, RGS22, RGS5, RGS6, RHCG, RHOH, RHOJ, RIMKLA, RIMS2, RIMS4, RIPOR2, RIPPLY2, RIPPLY3, RLBP1, RLN3, RNASE1, RNASE10, RNASE2, RNASE3, RNASE6, RND1, RNF183, ROPN1, ROPN1L, ROR1, RORC, RP1, RPRM, RPTN, RRAD, RS1, RSAD2, RSPH1, RSPH4A, RSPO1, RSPO2, RSPO3, RTL1, RTN1, RTP5, RUBCNL, RUFY4, S100A8, S100B, S100P, S1PR1, S1PR4, SAA2, SAA2-SAA4, SACK1C, SACK1F, SAGE1, SALL3, SAMD3, SAMD9L, SAMHD1, SAMSN1, SASH3, SAXO2, SBSN, SCARA5, SCARF1, SCG2, SCGB2A2, SCGB3A1, SCIMP, SCML4, SCN10A, SCN1A, SCN2A, SCN3B, SCN5A, SCN7A, SCRG1, SCRT2, SCTR, SCUBE1, SDS, SEC14L3, SEC14L6, SECTM1, SELE, SELENOV, SELL, SELP, SELPLG, SEPTIN1, SEPTIN12, SEPTIN6, SERPINA1, SERPINA4, SERPINA5, SERPINB11, SERPINB12, SERPINB13, SERPINB2, SERPINB3, SERPINB4, SERPINB5, SERPING1, SERTM2, SFMBT2, SFRP4, SFTA2, SFTPA1, SFTPC, SFTPD, SH2B3, SH2D1A, SH2D1B, SH2D3C, SH2D5, SH3GL3, SH3KBP1, SHCBP1L, SHD, SHE, SHH, SHISA6, SHISA7, SHISA9, SHISAL2A, SHISAL2B, SHOX, SIGLEC1, SIGLEC10, SIGLEC11, SIGLEC12, SIGLEC14, SIGLEC5, SIGLEC6, SIGLEC7, SIGLEC8, SIGLEC9, SIRPB1, SIRPB2, SIRPD, SIRPG, SIT1, SIX2, SIX3, SIX6, SKOR2, SLA, SLA2, SLAMF1, SLAMF6, SLAMF7, SLAMF8, SLC10A2, SLC11A1, SLC12A3, SLC13A5, SLC15A3, SLC16A12, SLC16A4, SLC17A6, SLC18A1, SLC18A3, SLC1A7, SLC22A31, SLC22A7, SLC24A4, SLC25A48, SLC26A4, SLC2A1, SLC2A5, SLC2A6, SLC30A10, SLC30A3, SLC34A2, SLC35D3, SLC35G3, SLC38A11, SLC39A8, SLC46A2, SLC47A2, SLC4A9, SLC5A5, SLC5A7, SLC5A8, SLC5A9, SLC6A11, SLC6A12, SLC6A14, SLC6A15, SLC6A2, SLC6A5, SLC6A7, SLC6A8, SLC7A11, SLC7A14, SLC7A3, SLC7A7, SLC8A1, SLC8A2, SLC8A3, SLC9A2, SLC9A3, SLC9A4, SLCO1A2, SLCO2A1, SLCO2B1, SLCO5A1, SLFN12L, SLFN14, SLIT3, SLITRK1, SLITRK3, SLITRK4, SLITRK6, SLURP1, SMAP2, SMCP, SMIM10L2A, SMIM32, SMIM45, SMPDL3B, SNAI3, SNTG1, SNTN, SNX10, SNX20, SNX31, SOFU1, SOHLH1, SORCS3, SOST, SOSTDC1, SOWAHD, SOX1, SOX11, SOX14, SOX15, SOX17, SOX2, SOX3, SOX8, SP140, SP9, SPAAR, SPACA3, SPAG6, SPANXC, SPANXD, SPATA16, SPATA21, SPATA31E1, SPATA4, SPATS1, SPDEF, SPDYC, SPEF1, SPEG, SPEM1, SPEM2, SPHKAP, SPI1, SPIB, SPINK1, SPINK13, SPINK7, SPMAP2, SPMIP5, SPMIP6, SPMIP9, SPN, SPNS3, SPOCK2, SPRR1A, SPRR1B, SPRR2A, SPRR2D, SPRR2E, SPRR2F, SPRR2G, SPRR3, SPRR4, SPTSSB, SPZ1, SRD5A2, SRGN, SRRM3, SRRM4, SST, SSTR1, SSTR2, SSTR3, SSTR5, SSX1, ST3GAL5, ST8SIA2, ST8SIA3, ST8SIA4, STAB1, STAB2, STAP1, STARD8, STAT4, STAT5A, STATH, STEAP4, STMND1, STON2, STX11, STXBP5L, SULT1C2, SULT4A1, SUSD2, SUSD3, SYCE1, SYCP1, SYNDIG1L, SYNE1, SYNE3, SYNPO2, SYNPR, SYPL2, SYT13, SYT14, SYT4, SYT5, SYT9, TAAR1, TAC1, TACR3, TAFA1, TAGAP, TARP, TASL, TBC1D10C, TBL1Y, TBX1, TBX21, TBXAS1, TCEAL5, TCF21, TCF23, TCHH, TCL1A, TDRD1, TDRD12, TDRD6, TEDDM1, TEK, TEKT1, TEKT4, TENT5C, TENT5D, TESC, TESPA1, TEX101, TEX13B, TEX15, TEX26, TEX35, TEX36, TFAP2B, TFAP2D, TFEC, TGIF2LX, TGM2, TGM3, TGM6, THEMIS2, THSD7B, TICAM2, TIE1, TIFAB, TIGIT, TIMD4, TIPE2, TKTL1, TLR10, TLR4, TLR7, TLR8, TLX1, TLX2, TLX3, TM4SF18, TM4SF5, TM6SF1, TMC8, TMEM106A, TMEM119, TMEM130, TMEM139, TMEM150B, TMEM151A, TMEM176A, TMEM176B, TMEM179, TMEM190, TMEM196, TMEM212, TMEM229B, TMEM236, TMEM238L, TMEM244, TMEM252, TMEM271, TMEM273, TMEM89, TMIGD2, TMIGD3, TMPRSS11B, TMPRSS15, TMPRSS3, TMPRSS4, TMSB15A, TNFRSF13B, TNFRSF13C, TNFRSF17, TNFRSF1B, TNFRSF4, TNFRSF8, TNFRSF9, TNFSF12, TNFSF13B, TNFSF14, TNFSF4, TNFSF8, TNNC1, TNNI3K, TNNT3, TNR, TNS3, TNXB, TOGARAM2, TP53TG3D, TP63, TPD52L1, TPSB2, TPTE, TRABD2A, TRAF1, TRAF3IP3, TRANK1, TRAT1, TREM2, TREML1, TRHDE, TRIM22, TRIM45, TRIM49, TRIM49B, TRIM49C, TRIM55, TRIM72, TRIML1, TRPA1, TRPC5, TRPC7, TRPM3, TRPM5, TRPV2, TRPV3, TRPV5, TSC22D3, TSHR, TSPAN19, TSPAN32, TSPAN4, TTC16, TTC24, TTC29, TTLL6, TTLL9, TUBA3C, TUBA3E, TUBA4B, TULP1, TVP23A, TXK, TYR, TYROBP, UBA7, UBASH3A, UBD, UBE2U, UBXN10, UCP1, UGT1A1, UGT1A3, UGT1A4, UGT1A5, UGT1A6, UGT1A7, UGT1A8, UGT1A9, UGT2A1, UGT2A2, UGT2B4, UGT3A2, UNC13D, UNC5A, UNC5D, UPB1, UPK1A, UPK1B, USH1G, UTF1, UTS2, VAMP5, VAV1, VAX1, VAX2, VCAM1, VEGFD, VEPH1, VGLL2, VIPR2, VMO1, VNN1, VNN2, VPREB3, VRTN, VSIG4, VSIG8, VSIR, VSTM1, VSTM2B, VSTM2L, VTCN1, VWA3A, VWA3B, VWA5B2, VWC2, VWF, WARS1, WAS, WDFY4, WDR38, WDR87, WFDC12, WFDC6, WIPF1, WNK4, WNT1, WNT11, WNT2B, WNT7B, XAGE1B, XAGE2, XCL2, XCR1, XIRP1, XKR4, XKR7, XPNPEP2, ZAP70, ZBBX, ZBP1, ZBTB16, ZC3H12D, ZDHHC11, ZDHHC11B, ZDHHC22, ZEB2, ZIC1, ZIC3, ZIC4, ZIC5, ZMAT4, ZMYND10, ZMYND15, ZNF280A, ZNF366, ZNF385B, ZNF385D, ZNF536, ZNF556, ZNF671, ZNF683, ZNF716, ZNF80, ZNF804A, ZNF831, ZP4, ZSWIM2

Column: mmc4.xlsx-Table_S4-Unnamed_3
Caption: Table S4. Data used to identify overlapped genes inputted in the LASSO regression model, related to Figure 2
Genes (821): A2M, A4GALT, AAMP, ABCA3, ABHD11, ACP2, ACP5, ACSL5, ACTA2, ACTB, ACTN1, ADA2, ADAM8, ADAMDEC1, ADAMTS2, ADGRE5, ADM, AEBP1, AGER, AGR3, AIF1, AJUBA, ALDH2, ALDOA, ALDOC, ALOX5, ALOX5AP, ALPL, ANAPC7, ANGPTL2, ANTXR1, ANXA5, ANXA6, AOC3, APOC1, APOE, APOL1, APOL2, APOL4, APOL6, AQP1, ARHGAP4, ARHGDIB, ARHGEF1, ARID5B, ARL4D, ARL6IP5, ARPC1B, ARRB2, ARRDC3, ASAH1, ASCC2, ASPN, ATP6V1B2, ATP8B1, AXL, B2M, BATF, BCL2A1, BGN, BHLHE41, BMP1, BMP7, BST2, BTG2, BTN3A1, BTN3A2, C11orf96, C1QA, C1QB, C1QC, C1QTNF1, C1R, C1S, C1orf116, C2, C3, C3AR1, C4BPA, C5AR1, C7, CA12, CALD1, CALHM6, CALU, CAPG, CASK, CASP1, CASP4, CAT, CAV1, CAVIN1, CAVIN2, CAVIN3, CCDC80, CCDC86, CCL18, CCL2, CCL21, CCL5, CCN1, CCN2, CD14, CD163, CD2, CD248, CD27, CD3D, CD3E, CD4, CD40, CD47, CD52, CD53, CD55, CD63, CD74, CD79A, CD81, CD83, CD93, CDC42SE2, CDH1, CDH11, CDH3, CDK16, CEMIP, CERCAM, CERS4, CFD, CFH, CFI, CHI3L1, CHPF, CHST11, CHST15, CHSY1, CIMAP1B, CITED2, CLDN7, CLEC11A, CLEC7A, CLIC3, CLIC4, CLMB, CLU, CMTM3, CNDP2, CNN2, CNOT11, COL10A1, COL11A1, COL12A1, COL15A1, COL16A1, COL17A1, COL18A1, COL1A1, COL1A2, COL3A1, COL4A1, COL4A2, COL5A1, COL5A2, COL6A1, COL6A2, COL6A3, COL8A1, COL8A2, CORO1A, COTL1, COXFA4L2, CPA3, CPQ, CPVL, CPXM1, CREB3L1, CREB3L2, CREBL2, CRISPLD2, CSF1, CSF1R, CSRNP1, CSRP1, CST3, CST7, CTHRC1, CTSD, CTSE, CTSH, CTSK, CTSL, CTSO, CTSS, CTSZ, CXCL10, CXCL12, CXCL16, CXCL17, CXCL2, CXCL9, CXCR4, CYBA, CYBB, CYBRD1, CYP1B1, CYP27A1, DAB2, DCN, DDR1, DEPP1, DERL3, DKK3, DNAJC1, DNAJC3, DPT, DPYSL2, DRAM1, DSP, DTX3L, DUSP1, EDEM1, EDIL3, EFEMP2, EFS, EHD1, EHD2, EI24, EIF2S2, ELF3, ELK3, ELN, EMD, EMILIN1, EMP3, ENC1, ENG, EPAS1, EPN3, ERAP1, ERAP2, ERP29, ETS1, EVI2B, F13A1, F2R, FAM107B, FAM20C, FANCE, FAS, FASTKD4, FBLIM1, FBLN1, FBLN2, FBN1, FBP1, FBXO32, FBXO6, FCER1G, FCGR2A, FCGR3A, FCGRT, FDFT1, FDXR, FERMT3, FGL2, FKBP11, FMOD, FN1, FNDC1, FOLR1, FOLR2, FOS, FOSB, FPR3, FSTL1, FUCA1, FXYD5, FYB1, FZD1, FZD6, GADD45B, GALNT2, GAMT, GAS6, GBP1, GBP2, GBP3, GBP4, GBP5, GEM, GGA2, GGCT, GIMAP4, GIMAP7, GLB1, GLIPR2, GMFG, GNA12, GNAI2, GNS, GOLM2, GPC1, GPR183, GPRC5A, GPSM3, GPX3, GSDMD, GSS, GSTA1, GSTK1, GSTP1, GZMA, GZMB, H1-0, HAPLN3, HCST, HEG1, HERPUD1, HEXB, HK2, HLA-A, HLA-B, HLA-C, HLA-DMA, HLA-DMB, HLA-DOA, HLA-DPA1, HLA-DPB1, HLA-DQA1, HLA-DQB1, HLA-DQB2, HLA-DRA, HLA-DRB1, HLA-DRB5, HLA-E, HLA-F, HRAS, HSD17B11, HSPA9, HSPG2, HTRA1, HTRA3, ICAM1, IDO1, IFI27, IFI35, IFI44, IFI6, IFIT3, IFITM1, IFITM2, IFITM3, IFT57, IGFBP4, IGFBP7, IGLL5, IL1R1, IL27RA, IL2RG, IL32, IL33, IL4I1, IL6ST, IL7R, INAFM2, INHBA, IQANK1, IRF1, IRF2, IRF6, IRF7, ISCU, ISG15, ISLR, ITGA5, ITGAV, ITGB1, ITGB2, ITGB5, ITGB6, ITM2A, ITPRID2, ITPRIP, JAK1, JCHAIN, JUND, KCMF1, KCTD12, KIAA0040, KIRREL1, KLF10, KLF3, KLF5, KLF6, KLF9, KMT5A, KRT19, KRT5, LAMA3, LAMB1, LAMB2, LAMC2, LAP3, LAPTM5, LBH, LCP1, LGALS1, LGALS3BP, LGALS9, LGMN, LHFPL6, LIN7C, LIPA, LITAF, LOX, LOXL1, LOXL2, LPAR3, LPCAT1, LPXN, LRATD1, LRP1, LRRC1, LRRC15, LRRC32, LSP1, LTA4H, LTB, LTBP1, LTBP2, LTF, LUM, LXN, LY6E, LY96, LYZ, MAF, MAN1A1, MAN2B1, MAP4, MAP7, MAP7D1, MAPK6, MARCO, MARVELD1, MAT2B, MBNL2, MCAM, MCCC2, MCL1, METAP1, MFAP2, MFAP4, MFGE8, MFSD2A, MGAT1, MGLL, MMD, MMP1, MMP10, MMP11, MMP12, MMP13, MMP14, MMP2, MMP7, MNDA, MORC2, MOXD1, MPEG1, MRC1, MRC2, MS4A4A, MS4A6A, MSN, MTX2, MUC1, MVP, MX1, MXRA5, MXRA8, MYADM, MYC, MYD88, MYH10, MYL9, MZB1, NAPSA, NBL1, NCF2, NCF4, NDRG1, NECAP2, NEDD9, NEK6, NFKB2, NHERF2, NID1, NIFK, NINJ1, NKG7, NNMT, NOL10, NPC2, NR4A1, NRGN, NRP2, NSDHL, NT5DC2, NTN4, NUAK1, NUB1, NUDT15, NUDT8, NXN, NXPH4, OAS1, OAS2, OAS3, OLFM2, OLFML2B, OLFML3, OPTN, P2RY1, P3H3, P4HA2, PACSIN3, PALLD, PANX1, PAPSS2, PARD3, PARP10, PARP12, PARP14, PARP9, PCOLCE, PDCL3, PDGFA, PDGFB, PDGFRB, PDHX, PDLIM7, PDPN, PECAM1, PEDS1, PER1, PGAP2, PIGR, PIM2, PITPNB, PKIG, PKP3, PKP4, PLA2G7, PLAAT4, PLAU, PLAUR, PLEK, PLEKHO2, PLIN2, PLOD1, PLPP2, PLPP3, PLSCR1, PLVAP, PLXDC2, PLXND1, PMEPA1, PML, PMP22, PNCK, PNKD, PNRC1, PODN, PODXL, POLD2, POSTN, PPME1, PPP1R18, PRELP, PRKCD, PRR15L, PRRX1, PRSS23, PRXL2A, PSAP, PSMB10, PSMB8, PSMB9, PSME1, PSME2, PSME4, PTAFR, PTGDS, PTHLH, PTK7, PTP4A3, PTPN6, PTPRC, PTTG1IP, PUS7, PXDC1, PXDN, PYCARD, RAB20, RAB25, RAB31, RAC2, RAMP2, RANGAP1, RAP1A, RARRES2, RCN3, RENBP, RFX5, RGCC, RGS1, RGS10, RGS16, RGS19, RGS5, RHBDD3, RHOA, RHOG, RIOK1, RIPOR1, RNASE1, RNASE6, RNF187, RNF19A, RRAD, RSU1, RTL8A, RTP4, S100A4, SACK1B, SAMHD1, SAR1A, SARAF, SASH3, SCGB1A1, SCGB3A1, SCGB3A2, SCNN1B, SDC1, SDC3, SDC4, SDCBP, SDR16C5, SEC31A, SECTM1, SEL1L, SEL1L3, SELENBP1, SELPLG, SEMA3C, SEPTIN11, SERINC1, SERPINA1, SERPINB6, SERPINB9, SERPINE1, SERPINF1, SERPING1, SERPINH1, SESN3, SFRP2, SFRP4, SFTA2, SFTPA1, SFTPA2, SFTPB, SFTPC, SFTPD, SFXN3, SH3BGRL, SH3BP1, SH3PXD2A, SH3PXD2B, SIPA1, SIRPA, SLAMF7, SLAMF8, SLC15A3, SLC25A1, SLC2A1, SLC34A2, SLC38A5, SLC39A14, SLC6A8, SMAP2, SMIM14, SMIM3, SMPD1, SNRPA1, SNRPD3, SNX10, SNX2, SNX9, SOCS3, SOD2, SOX15, SPARC, SPATS2L, SPCS3, SPI1, SPOCK2, SPON1, SREBF1, SRGN, SRSF9, SSR4, ST6GAL1, ST6GALNAC2, ST6GALNAC4, STAT1, STAT2, STING1, STK17B, STK26, STON2, STX12, SULF1, SULF2, SYK, SYNPO, SYVN1, TAGLN, TAP1, TAP2, TAPBP, TAPBPL, TCIM, TCIRG1, TCN2, TENT5C, TGFB1, TGFB3, TGFBI, TGFBR2, TGM2, THBS1, THBS2, THEMIS2, THY1, TIMP1, TIMP2, TM7SF2, TMEM119, TMEM125, TMEM140, TMEM176A, TMEM176B, TMEM204, TNFAIP3, TNFAIP6, TNFRSF14, TNFRSF1B, TNFSF12, TNIP1, TNS1, TNS3, TP53INP1, TPM1, TPM2, TPM4, TPP1, TPPP3, TPSAB1, TPSB2, TPST1, TRAM1, TREM2, TRIM21, TRIM22, TRIM8, TRPV4, TSC22D3, TSEN54, TSPAN3, TSPAN9, TTLL12, TTYH3, TUG1, TWF2, TXNDC11, TXNIP, TYMP, TYROBP, TYSND1, UBA7, UBD, UBE2J1, UBE2L6, UBL3, UCP2, UNC45A, UNC5B, UNC93B1, VAMP5, VASN, VCAN, VCL, VDR, VIM, VMA21, VSIG4, VSIR, VSNL1, VWF, WARS1, WBP1L, WDR45B, WDR75, WNT7B, ZFP36, ZFP36L2, ZNF503, ZNF703, ZYX
